Gene lists read by software from the paper's tables and supplementary files (Rummagene). Names were converted to human gene symbols, whatever the organism studied; row order is not kept.

Genes (12): RASGRF1 GJD2 LAMA2 ZMAT4 SHBG KCNQ5 TJP2 RBFOX1 ZBTB38 SHISA6 TOX TCF7L2
Column: NIHMS780506-supplement-13.pdf-5-genes

Genes (14): CTNND2 SRPK2 SEMA4F PTPRN2 GATA4 CAPN9 VIPR2 SPTBN1 PCDH1 DHX15 FHIT CLSTN2 PARP8 BMP6
Column: NIHMS780506-supplement-13.pdf-7-genes

Genes (36): CNDP2 RASGRF1 KCNQ5 PTPRD DNAH9 DENND1A PML CYP26A1 ASPA ZC3H11B ZNF285 SHISA6 GJD2 TACC2 RBFOX1 CACNA1D PTPRR SIX6 SNTB1 FLI1 RORB CNTN5 TJP2 GRIA4 MYO1D CHD4 BICC1 PRSS56 ZNF536 BMP3 RDH5 ABCA1 ZMAT4 KCNJ2 BMP2 LAMA2
Column: NIHMS780506-supplement-13.pdf-8-Intergenic

Genes (13): ABO ZBTB10 DDX6 LPP ADAD1 IL2 IL13 ID2 ZNF652 SMAD3 PLCL1 CXCR5 SBNO1
Column: NIHMS780506-supplement-5.pdf-6-C12orf65_ABCB9

Genes (5): APOE GCKR SH2B3 ABO SLC39A8
Column: NIHMS780506-supplement-1.pdf-12-putative_causal_gene
Caption: regional Bayes factor measuring the support for model j in genomic region i (see **Supplementary Information**)

Genes (15): BACH2 STAT6 LRRC32 SMAD3 CLEC16A ID2 RORA PEX14 LRP1 EMSY CD247 NDFIP1 RAD50 ZBTB10 RAD51B
Column: NIHMS780506-supplement-6.pdf-7-IL1RL1_IL18R1_IL18RAP

Genes (31): PDE4D IL18R1 SCG3 CRCT1 IKZF4 ACO1 IL33 BTNL2 TBXT C11orf71 GAB1 PYHIN1 PCDH20 RAD50 ORMDL3 PRKG1 GSDMB IL33R LRRC32 TSBP1 NOTCH4 SMAD3 CDK2 IL13 SLC30A8 NDFIP1 PBX2 RORA SLC22A5 TSLP IL6R
Column: NIHMS780506-supplement-6.pdf-8-genes

Genes (5): TMEM38B LEPR ZNF483 LIN28B MRTFB
Column: NIHMS780506-supplement-4.pdf-5-genes

Genes (8): LHCGR EFEMP1 KCNE2 MAPT BCKDHB CC2D2A NEDD4 LOXL1
Column: NIHMS780506-supplement-9.pdf-6-MAPT

Genes (15): FAIM2 VGLL3 ZNF483 SEC16B CENPW TNNI3K TRMT11 NFAT5 BDNF FTO CA10 RASAL2 BCDIN3D MRTFB INHBA
Column: NIHMS780506-supplement-3.pdf-7-FTO

Genes (25): KDM3B ZNF483 RXRG KLHDC8B INHBA DLGAP2 NR4A2 TMEM18 JADE2 TMEM38B ECE2 LRP1B B3GALNT1 SEC16B AGAP1 ZFHX4 PLCL1 AKT3 RBM6 CCDC85A EEFSEC PEX2 VGLL3 LIN28B PIK3R1
Column: NIHMS780506-supplement-3.pdf-8-genes

Genes (10): ADGRD2 ALMS1 PRICKLE4 NOB1 CCND3 WDR25 BDNF TOMM6 OLFML2A SKOR2
Column: NIHMS780506-supplement-3.pdf-10-Unnamed_0

Genes (14): PAX1 HDAC9 SETBP1 IRF4 FAM9B CENPW MRTFB AUTS2 TARDBP AR WNT10A TLE3 MAPT HDAC4
Column: NIHMS780506-supplement-11.pdf-4-genes

Genes (7): AUTS2 PAX1 TARDBP HDAC4 AR SETBP1 HDAC9
Column: NIHMS780506-supplement-11.pdf-5-genes

Genes (14): MMRN1 SCARB2 STAP1 STBD1 DGKQ SLC41A1 BST1 SNCA SEMA5A TAS1R2 STK39 GBA1 GAK SYT11
Column: NIHMS780506-supplement-14.pdf-7-genes

Genes (19): DLG2 CNKSR3 TMC3 COL13A1 UNC13B ISM1 CCDC82 LRRK2 BMP4 NSF RIT2 PRDM15 SH3GL2 WNT3 MAPT PRSS53 ITGA8 SLC2A13 USP25
Column: NIHMS780506-supplement-14.pdf-8-HLA_DRA

Genes (10): ATXN2 TNFAIP3 BRAP TRAFD1 SH2B3 PTPN11 ABO WNT2 ACTL9 RERE
Column: NIHMS780506-supplement-16.pdf-4-SH2B3

Genes (8): MEF2D WDR12 LRP1 PLCE1 TSPAN2 PHACTR1 FHL5 TRPM8
Column: NIHMS780506-supplement-12.pdf-4-genes

Genes (6): MARCHF4 TRPM8 PRDM16 TSPAN2 TGFBR2 MEF2D
Column: NIHMS780506-supplement-12.pdf-6-genes

Genes (8): FHL5 INA MMP17 IGLL1 LRP1 AGBL1 PHACTR1 ASTN2
Column: NIHMS780506-supplement-12.pdf-7-Intergenic

Genes (13): INSR VEGFA IGFBP5 PDE8B CTLA4 CAPZB NR3C2 BACH2 PDE10A IKZF4 ERBB3 VAV3 SASH1
Column: NIHMS780506-supplement-10.pdf-7-PDE8B

Genes (8): CENPW EDA SLC45A2 OCA2 ZFHX4 HERC2 SLC24A4 IRF4
Column: NIHMS780506-supplement-17.pdf-5-genes
Caption: (e.g. Alzheimer's disease, Parkinson's disease) to susceptibility to infection (e.g. childhood ear infections, tonsillectomy). **17**

Genes (7): LRP5 EDAR HTT SLC45A2 ALX4 LRRIQ1 PRDM7
Column: NIHMS780506-supplement-17.pdf-7-gene
Caption: (e.g. Alzheimer's disease, Parkinson's disease) to susceptibility to infection (e.g. childhood ear infections, tonsillectomy). **17**

Paper: PMC5207801
